Paper: PMC2928278
Source: Rummagene, which extracts columns of genes from supplementary tables. Genes are given as human symbols even where the study used another organism, and not in the table's order.

Column: pone.0012383.s002.xls-Hoja1-Unnamed_1
Caption: in oxidative phosphorylation potentially induce a variability on enzymatic activity within the population, see **Table S2**  Genes with a significative variation on gene expression in cervical cancer.(0.51 MB XLS)  Click here for additional data file
Genes (89): ACSBG1, ACTB, ACTR2, ANKUB1, APOBEC3C, AREG, ARPP19, ATF7, ATP11C, ATP5PO, BCKDK, C1orf56, C9orf85, CACNG5, CDH4, CDK4, CDK5RAP2, CNTNAP2, COL5A2, COMMD6, COPZ2, CYP17A1, DHDDS, DNAH1, DNAJA1, DNMT3L, DPH7, DTX1, DUS3L, EAF2, FANCC, FGF5, GGTLC1, GPR160, GRIA4, H2BC9, HNRNPUL1, HOXD11, IBSP, IL12RB1, IL18RAP, INTS4, KCND3, KLHDC3, LARP4, LST1, MED29, MFAP3L, MIMS1, NAALADL1, NELFB, NONO, NTRK3, OGFRL1, OSER1, PICALM, PPARA, PRDM15, PRKCH, RBSN, RPS12, RTL3, SELENOP, SLC2A3, SMAD2, SMIM7, SRSF3, STARD13, STX16, SYNPO2, TBX19, TFE3, TLR1, TNFRSF6B, TOPORS, TRPV4, TYW3, UBA3, UBE3A, VANGL1, VPS35, VWA5B1, ZDHHC4, ZEB1, ZFP82, ZNF609, ZNF701, ZNF850, ZSCAN26
